Gene lists read by software from the paper's tables and supplementary files (Rummagene). Names were converted to human gene symbols, whatever the organism studied; row order is not kept.

Genes (6): HNRNPA2B1 UBE2N MAPK1 YWHAB PAK2 GOT1
Column: fonc-10-00493.nxml--Protein_Human
Caption: considered to be considered playing a crucial role during onset and progression of PCa (**Table 1**)  Differentially expressed proteins in androgen dependent and androgen independent prostate cancer cell lines identified using SWATH-LC-MS/MSGOT1HNRNPA2B1MAPK1PAK2UBE2NYWHAB

Paper: PMC7156536
